Paper: PMC11905532
Source: Rummagene, which extracts columns of genes from supplementary tables. Genes are given as human symbols even where the study used another organism, and not in the table's order.

Column: 12885_2025_Article_13819.nxml-Table_2-Unnamed_6
Genes (12): ADCY7, ARHGEF12, ATF2, COTL1, CTNNA2, IL19, MLLT3, PRKCI, RNF216, SEMA3C, STAB2, STIM1

Column: 12885_2025_13819_MOESM2_ESM.xlsx-Supplementary_table_2-Unnamed_8; 12885_2025_13819_MOESM2_ESM.xlsx-Supplementary_table_3_-_B-Unnamed_7
Genes (84): ACTR3B, ADAM10, ADCY1, ADCY7, AGBL4, AMBP, ANK2, ARHGEF12, ARL11, ATF2, BANK1, BCL2, BLOC1S3, CD44, CIITA, COTL1, CR1L, CTNNA1, CTNNA2, CTNNA3, CYP7B1, CYSLTR2, DAPK2, DNASE1, DOCK8, ERAP1, FANCA, FOXP1, GBP7, GCNT1, GNG7, HDAC4, HIPK2, HSPA4, ICOSLG, IFNLR1, IL19, IL7R, ITPR1, LRFN5, LRRK1, MECOM, MLLT3, NFAM1, NMBR, NOS3, PAK4, PDE4D, PIK3CA, PIP5K1B, PKHD1L1, PLCB1, PLEC, PPARGC1B, PRKCI, PRKCZ, PTPRQ, RAB1A, RAP1GAP2, RNF216, RUNX1, RUNX2, SEMA3C, SGPL1, SH3RF1, SMAP1, SOS2, SPPL2A, STAB2, STAT3, STIM1, STK3, TCF12, TMEM176A, TNFRSF11B, TTLL1, TYR, UMODL1, USP29, VAV3, VEGFA, WNT2B, ZBTB46, ZNF580

Column: 12885_2025_13819_MOESM2_ESM.xlsx-Supplementary_table_3_-_B-Unnamed_3
Genes (160): ABCA1, ACADM, ACTR3B, ADAM10, ADCY1, ADCY2, ADCY7, AFF1, AGBL4, AIFM1, ALB, ALOX5, AMBP, ANK2, ARHGEF12, ARL11, ATF2, ATL2, ATL3, BANK1, BCL2, BLOC1S3, BUB1, CD44, CDC42, CDH2, CIITA, COTL1, CR1L, CTNNA1, CTNNA2, CTNNA3, CTNNAL1, CTNND1, CYP3A7, CYP7B1, CYSLTR2, DAPK2, DCT, DEF8, DNAJC3, DNASE1, DOCK11, DOCK8, DOT1L, DTX1, ELL2, ERAP1, FANCA, FGF18, FKBP8, FMN1, FOXP1, GBP2, GBP3, GBP5, GBP7, GCNT1, GCNT2, GCNT7, GNG7, GRIA2, HDAC4, HIPK2, HSPA4, ICOSLG, ID1, ID2, IFNLR1, IKZF3, IL19, IL7R, INCENP, ITPKB, ITPR1, JUN, KIDINS220, KIF5B, KIFC3, LIMA1, LLGL2, LPAR2, LRFN5, LRRK1, MECOM, MEP1B, MFN2, MGAT3, MLLT1, MLLT3, MVD, NECTIN1, NFAM1, NMBR, NOS3, NOTCH1, NR4A1, PAK4, PDE4D, PFKFB2, PIK3CA, PIK3CG, PIK3R2, PIK3R3, PIP5K1A, PIP5K1B, PKHD1L1, PLCB1, PLEC, PPARGC1B, PRKCI, PRKCZ, PTPN13, PTPRC, PTPRQ, RAB1A, RAC1, RAP1GAP2, RHOA, RIMS1, RNF216, RSRC1, RUNX1, RUNX2, SEC62, SEMA3C, SGPL1, SH3RF1, SMAP1, SOS2, SPPL2A, STAB2, STAT3, STIM1, STK3, STOM, TCF12, TCF7L2, TMEM176A, TMEM176B, TNFRSF11B, TSPAN14, TTLL1, TUBGCP5, TYR, TYRP1, UBLCP1, UMODL1, USP29, VAV3, VCL, VEGFA, WDFY2, WNT2B, YEATS2, YEATS4, ZBTB46, ZNF580, ZXDA, ZXDC
